Paper: PMC11142742
Source: Rummagene, which extracts columns of genes from supplementary tables. Genes are given as human symbols even where the study used another organism, and not in the table's order.

Column: jci-134-167371-s246.xlsx-S2E-Unnamed_0
Genes (6): CS, LDHA, LDHB, MPC1, MPC2, PDP1

Column: jci-134-167371-s246.xlsx-S9A-Unnamed_0
Genes (5): LDHA, LDHB, MPC1, MPC2, PDP1
